Paper: PMC5402719
Source: Rummagene, which extracts columns of genes from supplementary tables. Genes are given as human symbols even where the study used another organism, and not in the table's order.

Column: main.nxml--Gene_Symbol
Caption: by the neonatal cells. This resulted in the identification of 7 differentially expressed genes (**Table 1**)  Genes differentially expressed in neonatal dermal fibroblasts compared to dermal fibroblasts sourced from a 51-year-oldFBN2FBLN1MFAP4LTBP1THBS2POSTNTNC
Genes (7): FBLN1 FBN2 LTBP1 MFAP4 POSTN THBS2 TNC
